Paper: PMC6733791
Source: Rummagene, which extracts columns of genes from supplementary tables. Genes are given as human symbols even where the study used another organism, and not in the table's order.

Column: 41419_2019_1894_MOESM2_ESM.docx-0-Protein_name
Caption: were predicted to co-interact with both YAP and TFCP2 (Fig. 1a and Supplementary Table. **S1**)  Supplementary table. S1
Genes (201): RPL11, GNAZ, TCP1, GNA13, FLNB, RPL27A, H2AC1, RPL17, ACTB, AIFM1, HADHB, HSPA2, PABPC3, KRT25, HSPA5, GNAO1, PABPC1, YWHAQ, SPTBN2, RPL24, TUBB, HSPD1, HNRNPA1L2, INA, RPL7, POTEF, HSP90B1, HSPA1L, PCMT1, RPL27, GLB1, GNAI1, YWHAB, GAPDH, SLC25A31, MYO1D, SYNCRIP, ANXA5, RPLP0, MYH14, YAP1, RPS28, VCP, SLC25A5, GNA12, FLOT2, TUBB6, TUBA4B, RPL14, RPL10A, H2BC3, LAMTOR3, HNRNPU, ENO1, DDX3X, RPL12, RPS8, TUBB8, TUBB2A, SPTAN1, IPO7, MYO1A, RPS2, ACTC1, ENO3, NUCLEOLIN, TUBA3C, RBM39, DYNC1H1, HSPA9, RPL23A, RPL36, CCT4, RPL18, EIF4A1, MYH9, ATP5F1A, TPM1, GLO1, RPL21, RPS14, EEF1A1, TP53, RPN1, RPS4X, HNRNPR, ACTBL2, POTEI, POTEJ, PGAM1, MYL9, RPS7, EEF1B2, ATP5F1B, RPN2, H2AC4, ATAD3B, TUBA1A, LMNB1, RPL23, ALB, RPL4, HSPH1, POTEE, GPI, SLC25A4, GNAS, TMEM109, RPS5, RPS9, HNRNPC, TUBA1B, LAMTOR1, DDX17, TUBA3E, GFAP, PRDX3, MPRIP, DSP, PHB1, CTNNA1, IMPDH2, UBA1, RPS19, TUBA4A, ACTA1, KRT14, H4C1, HNRNPCL1, PSMA4, RPS26, CLTCL1, DLD, PPIA, SLC1A5, GNG12, RAB1A, KRT19, NAP1L1, GNA11, RUVBL1, GNB4, RPS13, TMOD3, MYL6, EEF1A2, CCT3, GNB2, ARID3B, JUP, MYO1C, TUBA1C, FLOT1, MYO3B, TUBA8, CALM1, GPC4, LDHA, RPL31, CPNE3, YBX1, MYO6, MYH11, CFL1, DSG2, MIF, KRT6B, AMOT, CAPZA1, PRKDC, WDR6, KRT16, CCT6A, ACTA2, AGPAT1, RPS3A, RP2, PRPH, MYL12A, HNRNPD, RPS23, TXN, ACTN1, RPS10, TUBB4B, HSPA6, CPNE2, XRCC6, GTF2I, EEF2, RAN, HADHA, KRT15, RPL7A, RPS17, HSPA1A, CORO1C, PRDX6, HNRNPK, KRT76, PDHB
